Gene lists read by software from the paper's tables and supplementary files (Rummagene). Names were converted to human gene symbols, whatever the organism studied; row order is not kept.

Genes (1541): AAMDC, AARS2, ABCA12, ABCC11, ABCC12, ABCC2, ABCC6, ABCC8, ABCG1, ABCG4, ABCG5, ABCG8, ABHD5, ABTB3, ACAA1, ACCS, ACKR1, ACKR5, ACOT6, ACP5, ACSBG2, ACSL1, ACSM3, ACTG2, ACVR1C, ADAD2, ADAM12, ADAMTS14, ADAMTS16, ADAMTS8, ADAP1, ADCK1, ADCY1, ADCY8, ADD2, ADGRF1, ADGRF3, ADIPOQ, ADIRF, ADTRP, AIFM3, AIPL1, AK1, AK4, AK7, AKAP1, AKAP3, AKAP8L, AKNAD1, AKT2, ALDH8A1, ALK, ALKBH4, ALKBH7, ALOX12, ALOX12B, ALS2CL, AMDHD2, AMER2, ANAPC11, ANAPC2, ANGPTL2, ANKDD1B, ANKEF1, ANKRD29, ANKRD33, ANKRD53, ANKS3, ANO2, ANO9, ANTKMT, ANXA10, ANXA13, AP1S1, AP2S1, AP3B2, APBB2, APCDD1L, APOA5, APOB, APOE, APRT, ARF4, ARFGAP1, ARFGAP2, ARFRP1, ARHGAP21, ARHGAP29, ARHGAP36, ARHGAP44, ARHGEF26, ARHGEF33, ARHGEF5, ARL4A, ARL6IP4, ARMC3, ARR3, ARSH, ART4, ARX, ASB13, ASB9, ASDURF, ASIC2, ASIP, ASL, ASPSCR1, ASTN2, ATCAY, ATP10B, ATP13A3, ATP13A4, ATP13A5, ATP1B4, ATP2B3, ATP2C2, ATP5IF1, ATP5ME, ATP6V0A4, ATP6V1B1, ATP7B, ATRIP, ATRNL1, AURKAIP1, B3GALT1, B3GNT4, B4GALNT2, B9D2, BAALC, BAD, BARHL2, BATF, BCAS4, BCL2, BCL2A1, BCL7C, BEST4, BEX2, BEX5, BFSP1, BGLAP, BLK, BMAL2, BMP8A, BMPR2, BOK, BOLA1, BOLA2B, BPIFB2, BRINP1, BRINP2, BSPRY, BTBD16, CA11, CA12, CABP1, CACFD1, CACNA1D, CACNA1E, CACNA1F, CACNA2D4, CACNG2, CALCA, CALML4, CAMSAP3, CANX, CAPN11, CAPN13, CARD11, CARM1, CARMIL3, CARS1, CASKIN2, CASR, CATSPERD, CATSPERG, CATSPERZ, CBLN2, CCDC107, CCDC110, CCDC134, CCDC136, CCDC167, CCDC24, CCDC28B, CCDC33, CCDC34, CCDC7, CCDC81, CCDC85B, CCDC87, CCER2, CCKAR, CCKBR, CCNJL, CCR6, CCS, CD19, CD2BP2, CD70, CDC25A, CDC26, CDC42EP5, CDCP2, CDH16, CDH2, CDHR3, CDPF1, CEACAM19, CEACAM20, CEBPB, CELA1, CELA3B, CELF6, CENPT, CEP131, CERS3, CES3, CES4A, CFAP43, CFAP52, CFAP57, CFAP61, CFAP74, CFAP77, CFAP91, CFP, CHCHD6, CHCHD7, CHERP, CHID1, CHMP2A, CHMP4A, CHRDL2, CHRNA1, CHRNA7, CHRNB2, CIMIP2B, CIROP, CISD3, CKB, CLDN23, CLDN5, CLDND2, CLEC11A, CLEC1B, CLEC2L, CLEC3B, CLEC4F, CLTB, CLXN, CMC1, CMIP, CNDP1, CNGB1, CNIH2, CNKSR2, CNMD, CNN1, CNPY2, CNPY3, CNTF, COCH, COL10A1, COL17A1, COL22A1, COL2A1, COL7A1, COL9A1, COL9A2, COMMD1, COMMD4, COMTD1, COQ4, CORIN, CORO2A, CPB2, CPNE6, CRACDL, CREBL2, CRIP1, CRIP2, CRIP3, CRISPLD2, CRYAB, CRYBB1, CRYBG2, CSF2, CSMD1, CSRP1, CST6, CTCFL, CTSZ, CTXND1, CUBN, CX3CL1, CXCL6, CXCR3, CYB5A, CYGB, CYP17A1, CYP2E1, CZIB, DACT2, DCDC1, DCPS, DCST1, DCST2, DCTPP1, DDAH2, DDI1, DDX21, DENND6B, DEPTOR, DES, DEUP1, DGAT2L6, DGCR6L, DGKG, DGKH, DGKK, DHCR24, DHCR7, DHDH, DHRS7B, DIAPH2, DIPK1B, DIPK2B, DIRAS3, DISP3, DLEC1, DLG3, DLGAP1, DLGAP2, DLGAP3, DLL3, DMAP1, DNAAF1, DNAH10, DNAH11, DNAH2, DNAH5, DNAH6, DNAH8, DNAH9, DNAI1, DNAI2, DNAJB13, DNAJB2, DNAJC17, DNER, DNHD1, DNLZ, DOC2A, DOHH, DPCD, DPH6, DPM3, DPY19L4, DPYSL3, DPYSL5, DRAP1, DRC1, DRC12, DRC4, DSCAML1, DSG1, DSTN, DTNBP1, DUOXA1, DUOXA2, DUSP15, DYNC1I1, DYNC2I2, DYNLT2B, ECI2, EDARADD, EDF1, EEF1D, EFCAB11, EFCAB6, EFCAB8, EFHC1, EGFL7, EGR4, EIF1AX, EIF2AK2, EIF5B, ELAPOR1, ELOVL2, ELOVL4, ELOVL6, EMC9, EMP1, EMP3, ENHO, ENKD1, ENO2, ENTPD8, ENTREP2, ENY2, EPB41, EPB42, EPCAM, EPHA10, EPHA7, EPHA8, EPHB6, EPS8L1, EPS8L3, ERAS, ERCC1, ERCC8, ERICH3, ERMAP, ERN2, ESRP2, ESRRB, ESX1, ESYT3, ETFB, ETV2, ETV3, ETV4, EVA1B, EXOSC4, EXOSC5, EXOSC6, EXOSC7, EYA1, EYA2, F12, F2, FAAH, FAIM2, FAM110A, FAM124A, FAM131B, FAM135B, FAM163A, FAM167A, FAM167B, FAM174B, FAM184B, FAM227A, FAM229A, FAM240A, FAM3D, FAP, FARS2, FASN, FAT2, FAT3, FAU, FAXDC2, FBN2, FBN3, FBXL13, FBXL15, FBXL22, FBXO15, FBXO41, FCAMR, FCGBP, FCRL3, FCRLB, FDX2, FDXR, FER1L5, FER1L6, FERMT2, FGD3, FGF20, FGF21, FGF23, FGF6, FGFR3, FGFR4, FHAD1, FHL2, FIS1, FKBP2, FKBP3, FKBP6, FLACC1, FLNA, FLT3LG, FMC1, FNDC9, FOXA1, FOXI1, FOXL2, FOXN4, FOXR1, FREM2, FREM3, FRMD4A, FRMD5, FRMPD2, FRMPD3, FSD1, FSTL4, FXYD2, FXYD4, FXYD5, FXYD6, FXYD7, FZD10, GABRP, GABRQ, GABRR2, GADD45G, GADD45GIP1, GALK1, GALNT14, GALNT17, GALNTL6, GATA3, GATA4, GATAD1, GDAP1L1, GDF1, GDI2, GDNF, GEM, GFUS, GGACT, GGT5, GGT7, GHRH, GHRHR, GIMAP1, GINS3, GJB3, GLA, GLIS1, GLIS2, GLP1R, GLP2R, GLRA1, GLS2, GLT1D1, GMNC, GMPR, GNA12, GNAL, GNAZ, GNB1L, GNG11, GNG8, GNL1, GNRH2, GPAM, GPC5, GPIHBP1, GPR150, GPR157, GPR158, GPR3, GPR61, GPRIN2, GRB14, GRHL2, GRIA1, GRIA2, GRIK2, GRIK4, GRIN1, GRIN2A, GRIP1, GRK7, GRM1, GRM5, GRM7, GSC, GSDMD, GTF2F1, GTF2H4, GTF3C5, GUCA2A, GUCY2D, HAPLN2, HAUS7, HCN3, HDDC3, HDGFL2, HDHD3, HEG1, HENMT1, HGS, HHIPL2, HINT1, HINT2, HIPK2, HMCN2, HNF1A, HPD, HPDL, HRAS, HRCT1, HRH2, HS3ST2, HS3ST4, HSCB, HSD17B1, HSD17B12, HTR3A, HYDIN, HYI, HYPK, IBSP, IDH2, IDNK, IDO2, IDS, IFI35, IFIT1, IFNLR1, IFT27, IFT43, IGDCC3, IGF2BP3, IGFBP2, IGFBP3, IGSF1, IGSF22, IGSF9, IGSF9B, IL13, IL17B, IL1RAPL1, IL20RB, ILDR1, INAFM1, INHBA, INHBB, INKA1, INO80C, INSC, INSRR, IQCH, IQGAP3, IQSEC3, IRF6, IRS2, IRX5, ISG20, ISM2, ISOC2, IST1, ITGA2B, ITGAE, ITIH1, ITIH4, ITIH6, ITPA, IZUMO2, JAKMIP1, JMJD8, JPH2, KCNA2, KCNA4, KCNA5, KCNAB3, KCNB1, KCNC2, KCNE5, KCNF1, KCNH1, KCNH2, KCNH8, KCNJ11, KCNK1, KCNK3, KCNK9, KCNMA1, KCNN1, KCNN4, KCNQ3, KCNS2, KCNU1, KCNV2, KCTD16, KDR, KEL, KHDC3L, KHDRBS2, KIAA1549L, KIAA1755, KIF12, KIF22, KIF5A, KIF6, KLB, KLF14, KLHDC4, KLHL22, KLHL32, KLHL35, KLHL41, KLK10, KLLN, KRT24, KRT4, KRT78, KRTCAP3, KSR2, LAMTOR2, LAMTOR4, LCT, LCTL, LDLR, LDLRAD1, LENG1, LGALS1, LGSN, LHFPL4, LHX1, LIN7B, LIPG, LLPH, LMNTD1, LMO3, LMOD1, LONRF3, LOX, LOXHD1, LPAR6, LPO, LRATD1, LRFN2, LRFN5, LRGUK, LRP2, LRRC15, LRRC43, LRRC72, LRRC74A, LRRC8C, LRRN1, LRRTM1, LRRTM3, LSM6, LSM7, LSMEM2, LSP1, LTA, LTB, LTO1, LYPD3, M1AP, MACROD2, MAFA, MAGEL2, MALSU1, MAN2A2, MAP6, MAP7, MAPK13, MAPK4, MARCHF10, MARCO, MASP2, MAT1A, MATK, MATN1, MAX, MC4R, MCF2, MCHR1, MCIDAS, MCRIP1, MDK, MEGF11, MELTF, MEP1B, METTL13, METTL26, METTL27, METTL4, MFAP2, MFSD1, MFSD2B, MFSD6L, MGAM, MGAT5B, MGMT, MICALL2, MICOS10, MICOS13, MINAR1, MIOX, MIP, MISP3, MLNR, MMAB, MMP2, MMP23B, MNMIP1, MOB2, MOBP, MORN3, MPL, MPP4, MROH7, MROH8, MROH9, MRPL11, MRPL12, MRPL14, MRPL21, MRPL23, MRPL24, MRPL27, MRPL28, MRPL38, MRPL40, MRPL41, MRPL52, MRPL54, MRPL55, MRPS14, MRPS2, MRPS25, MRPS34, MS4A14, MS4A15, MS4A7, MT3, MTLN, MTMR7, MUC4, MUSTN1, MVB12A, MVD, MYEF2, MYH11, MYL1, MYL6, MYL7, MYL9, MYMX, MYO16, MYO1G, MYO1H, MYO5C, MYO7B, MZT2B, N4BP3, NAA10, NACA, NAGS, NANS, NAT14, NAT9, NCAPH2, NDC80, NDUFA1, NDUFA10, NDUFA11, NDUFA13, NDUFAF8, NDUFB10, NDUFB11, NDUFB7, NDUFB9, NDUFS5, NECTIN4, NEDD4, NEFL, NEK10, NELFE, NENF, NFKBIL1, NHLH1, NIM1K, NKX2-1, NKX2-6, NLE1, NLGN3, NLGN4X, NME3, NOBOX, NOC2L, NOL12, NOL3, NOP53, NOP56, NOS3, NOSIP, NOXA1, NPC1L1, NPFF, NPHS1, NR1I2, NR1I3, NRARP, NRCAM, NRG1, NT5C, NT5DC4, NT5M, NTHL1, NTM, NTMT1, NTN5, NTRK3, NTS, NUBP2, NUDC, NUDT14, NUDT16, NUDT16L1, NUDT8, NUPR1, NUPR2, NWD2, NXNL2, NXT1, OC90, OCSTAMP, ODAD2, OGDHL, OIT3, OMD, ONECUT1, OPALIN, OPCML, OPN1LW, OPRD1, ORC1, OTOF, OTOG, OTOP1, OTP, OTUD7A, P2RX1, P3H3, PABPC1L, PACSIN3, PAGR1, PALM3, PARD6B, PARP10, PATL2, PAX9, PCDH17, PCDH8, PCDHAC1, PCLO, PCNX2, PCSK1, PDE11A, PDLIM2, PDZD7, PDZRN4, PELP1, PEMT, PES1, PET100, PEX5L, PFDN5, PFDN6, PGC, PGLS, PGLYRP4, PGM5, PGPEP1L, PHC2, PHEX, PHYHIPL, PI15, PIANP, PIGZ, PIK3C2G, PIK3R3, PIN1, PITX3, PKD1L2, PKD2L1, PLA2G2D, PLA2G2E, PLA2G4D, PLA2G5, PLAC9, PLCH1, PLCXD3, PLEKHA6, PLEKHD1, PLEKHG6, PLEKHG7, PLEKHH1, PLEKHJ1, PLEKHN1, PLEKHO1, PLPP2, PLPPR1, PM20D1, PMEL, PMFBP1, PNMA8A, PNPLA1, PNPLA3, POLD2, POLD4, POLR2A, POLR2F, POLR2I, POLR2L, PON2, POU2F2, PPCDC, PPFIA3, PPFIA4, PPIL6, PPM1E, PPM1F, PPP1R10, PPP1R14A, PPP1R14D, PPP1R35, PPP1R7, PPP4C, PRDX5, PROB1, PROC, PROK2, PROZ, PRR15, PRRG2, PRSS33, PRXL2B, PSD2, PSMA4, PSMB10, PSMB8, PSMD4, PSMG3, PSMG4, PTCHD1, PTCHD4, PTGDS, PTH1R, PTH2R, PTPN18, PTPRCAP, PTPRN, PTPRR, PVALB, PYCR1, PYGB, PYM1, RAB15, RAB17, RAB21, RAB36, RAB39B, RABAC1, RABL6, RAD54L, RAMP2, RANBP1, RANGAP1, RAPSN, RARRES2, RASGRF1, RASSF10, RASSF6, RBM8A, RBMX2, RBP1, RBP2, RBP3, RCE1, RDM1, REC114, REELD1, REM1, RENBP, RETN, REX1BD, REXO4, RFX8, RHBDL3, RHOD, RHOV, RHPN1, RIIAD1, RIMBP2, RIMS2, RIMS4, RIPPLY2, RIPPLY3, RNF152, RNF180, RNF183, RNF186, RNF222, RNF227, RNF32, RNF43, ROMO1, RP9, RPAIN, RPL10A, RPL13A, RPL14, RPL21, RPL22, RPL23A, RPL28, RPL30, RPL32, RPL35, RPL35A, RPL36, RPL36A, RPL36AL, RPL37, RPL38, RPL7A, RPL9, RPLP1, RPLP2, RPP25, RPS10, RPS14, RPS15A, RPS17, RPS19, RPS19BP1, RPS20, RPS21, RPS23, RPS24, RPS26, RPS28, RPS3A, RPS6, RPS8, RPS9, RRAD, RRP1, RS1, RSAD2, RSPH3, RSPO2, RTP1, RUVBL1, RXFP3, RXFP4, RXRB, RYR2, RYR3, S100A13, S100A14, S100A3, S100A5, S100B, SACK1A, SACK1B, SACK1F, SACS, SAG, SATB2, SBSN, SCD, SCD5, SCN5A, SCN8A, SCNN1B, SCNN1G, SCRN2, SCUBE3, SDF2L1, SDHAF1, SDHAF3, SDR42E2, SELENOH, SELENOM, SELENOW, SEM1, SERGEF, SERP2, SERPINA1, SERPINB5, SERPINF1, SERTAD1, SESN2, SEZ6, SEZ6L, SF3B5, SFXN2, SGCZ, SGK1, SH2D4A, SH2D6, SH2D7, SH3TC1, SHC3, SHF, SHISA9, SHOC1, SHROOM3, SIDT1, SIGIRR, SIL1, SIVA1, SIX3, SKAP1, SKAP2, SKIDA1, SKOR1, SKOR2, SLAIN1, SLC12A5, SLC12A8, SLC13A3, SLC13A5, SLC14A2, SLC18A2, SLC1A1, SLC1A7, SLC22A13, SLC22A14, SLC22A3, SLC23A3, SLC24A2, SLC25A28, SLC25A48, SLC27A4, SLC2A5, SLC2A9, SLC30A10, SLC30A2, SLC30A3, SLC34A3, SLC35F3, SLC35F4, SLC35H1, SLC38A5, SLC39A12, SLC44A4, SLC47A1, SLC47A2, SLC4A1, SLC4A3, SLC52A3, SLC5A11, SLC5A5, SLC5A9, SLC6A5, SLC6A6, SLC6A7, SLC7A10, SLC7A3, SLC7A9, SLC9A2, SLC9A4, SLC9A7, SLCO1C1, SLCO5A1, SLIT1, SLITRK4, SLPI, SLX1A, SMAD6, SMARCB1, SMIM11, SMIM12, SMIM8, SMPD2, SNCG, SNRNP25, SNRNP35, SNRNP70, SNRPD2, SNTG2, SNX21, SNX22, SOBP, SOD3, SORCS3, SOST, SOSTDC1, SOWAHB, SOX7, SP8, SPA17, SPACA6, SPAG17, SPATA31F1, SPHK1, SPHKAP, SPMIP11, SPMIP8, SPNS3, SPOCD1, SPSB2, SPTBN4, SRD5A2, SRGAP3, SRRM4, SRSF2, SSC4D, SSNA1, SSTR2, ST18, ST6GALNAC1, ST8SIA3, ST8SIA5, STAB1, STAB2, STAC2, STARD4, STAT5A, STK25, STK32B, STMN3, STPG1, STRC, STRIP2, STX11, SUGP1, SULT1C2, SUPT16H, SUSD2, SUSD4, SUSD5, SV2A, SV2B, SVOP, SYCP2L, SYT1, SYT11, SYT13, SYT16, TAGLN, TANGO2, TARM1, TARS3, TBR1, TBX19, TBX3, TBX4, TBXT, TCEA3, TCEAL3, TCF21, TDRD10, TECTA, TEKT3, TEN1, TEX28, TFAP2B, TFIP11, TFPT, TG, TGM1, TGM3, TGM5, TGM7, THAP3, THAP7, THSD7B, TIMM10, TIMP1, TIPE3, TKTL2, TLDC2, TLE6, TLL2, TLR7, TMC2, TMC3, TMC5, TMC7, TMC8, TMCO2, TMEM108, TMEM11, TMEM114, TMEM120A, TMEM125, TMEM130, TMEM132A, TMEM139, TMEM160, TMEM176A, TMEM177, TMEM18, TMEM219, TMEM238, TMEM240, TMEM247, TMEM252, TMEM269, TMEM45B, TMEM74, TMEM74B, TMEM81, TMEM86B, TMEM91, TMPRSS4, TMPRSS5, TMSB10, TNFRSF18, TNIP2, TNKS2, TNN, TNNT1, TNR, TOGARAM2, TOMM7, TOX2, TP53I13, TP53I3, TPM1, TPM2, TPMT, TPPP, TPPP3, TPRA1, TPRN, TRAM1L1, TRAPPC2L, TRIM10, TRIM42, TRIM71, TRMT44, TRMT61A, TRNP1, TRPC3, TRPC7, TRPM1, TRPM6, TRPM8, TRPV1, TRPV2, TRPV3, TRPV6, TSNAXIP1, TSPAN4, TSPAN9, TSPEAR, TSPO, TSSC4, TTBK1, TTC12, TTC22, TTC23L, TTC39A, TTLL1, TTLL11, TTYH1, TUBAL3, TUBB1, TUFM, TUT1, TWIST2, TXN, TXNRD2, U2AF1, UBE2L6, UBE2QL1, UBL5, UBQLN1, UBTD1, UBXN1, UBXN11, UBXN6, UFD1, UMOD, UNC13A, UNC13C, UNC5CL, UNC80, UPK2, UPK3A, UQCRH, UROD, USHBP1, USP27X, USP35, USP43, VAMP5, VAMP8, VIL1, VMO1, VRTN, VWA2, VWA3B, VWA5B1, VWA5B2, WASHC1, WDR38, WDR46, WDR54, WDR62, WDR74, WDR83, WDR91, WHR1, WNK1, WNK2, WNK4, WNT3, WNT5B, WNT8B, WRAP53, XAB2, XDH, XKR5, XPO5, XRRA1, YBEY, YIF1B, ZAN, ZAR1, ZC3H12B, ZDHHC19, ZDHHC22, ZFR2, ZGPAT, ZMYND15, ZNF185, ZNF212, ZNF232, ZNF304, ZNF428, ZNF444, ZNF524, ZNF593, ZNF597, ZNF684, ZNF784, ZNF787, ZNF831, ZNF862, ZNHIT1, ZNHIT2
Column: 42003_2023_4523_MOESM3_ESM.xlsx-D10-Unnamed_123
Caption: Across all 250 adipose tissue samples, a total of **1**  Supplementary Data 1-45

Genes (573): AAK1, ABCA2, ABCA6, ABHD11, ABI3BP, ABTB3, ACADS, ACE2, ACOT9, ACSF2, ACSM3, ACSS2, ACVR2B, ACYP2, ADAMTS5, ADAMTSL1, ADAMTSL4, ADCY2, ADCY3, ADCY5, ADHFE1, ADORA2A, ADRA1D, AEBP1, AGO1, AHNAK, AHNAK2, AIG1, AKAP12, ALPL, ALX1, AMPD3, ANGPT4, ANGPTL4, ANKS6, ANO5, AOC1, APBB1IP, APOO, AR, ARHGAP32, ARPP21, ARRB1, ARSL, ASIC4, ASS1, ATP5MG, ATP5PO, ATP7B, ATP8B4, AURKB, AVPR1A, B3GNT7, BAHCC1, BAIAP2, BARX1, BASP1, BCR, BDNF, BMAL1, BMF, BMP4, BMP6, BNIP3, BOLA3, C1QL3, C1QTNF1, C1QTNF7, C1R, C1S, C2, C3AR1, CA12, CA2, CA3, CAMKK1, CAPG, CASQ2, CAT, CBLN3, CBX7, CC2D2A, CCDC141, CCDC8, CCL19, CCL24, CCN5, CCNG1, CCNL1, CD101, CD248, CD276, CD300E, CD320, CDC50B, CDCA7, CDH4, CDH8, CDK15, CDKL5, CDKN2B, CELSR1, CENPT, CFAP251, CFAP61, CFL2, CFTR, CHN2, CHODL, CHPT1, CHRM1, CHRNA1, CHST11, CIITA, CILP, CMBL, CMTM4, CNTNAP1, COL13A1, COL14A1, COL16A1, COL1A1, COL1A2, COL27A1, COL6A1, COL6A3, COL6A6, CORIN, CPAMD8, CPT1C, CPZ, CRABP2, CRLF2, CSF1, CSF2RB, CTH, CX3CL1, CXCL14, CYB561, DAPK1, DBX2, DDIT4L, DDR2, DECR1, DGAT2, DHCR7, DIO2, DLGAP3, DLL1, DLX5, DNAH5, DNAJC12, DNM1, DOP1B, DPP4, DRD3, DRP2, DST, DTX4, ECHS1, EEF1A2, EFNA4, EFS, EGR3, ELAVL3, ELF5, ELOVL3, ELOVL6, EMX2, EN1, EPB41L4B, EPHA2, EPHB2, ERI2, ESRRG, EVC, EVC2, EXOC3L4, F13A1, FABP5, FAM124B, FAM131B, FAM180A, FAM180B, FAM20A, FAM216B, FAM221B, FAM227B, FANCI, FAT4, FBLN7, FBN2, FCHSD1, FGF16, FGF18, FGF7, FGF9, FHAD1, FKBP10, FMN1, FMOD, FNDC1, FOXM1, FRMPD1, GAL3ST4, GALNT15, GALNT17, GAN, GARNL3, GCNT1, GDE1, GDF10, GDF6, GJA5, GJA9, GLDN, GLI3, GNGT2, GPAT3, GPNMB, GPR157, GPR173, GPR37, GREM1, GRID1, GRTP1, GSN, GSTA1, GXYLT2, HADHB, HAS2, HCN4, HDAC4, HEPH, HID1, HILPDA, HIVEP1, HLF, HMBS, HOXA11, HOXB8, HOXC11, HOXC8, HOXD10, HPCAL4, HPX, HSD17B12, HSD3B7, HSPB7, HSPD1, IGDCC4, IGF2BP3, IL13RA2, IL34, ILDR2, INHBB, INKA2, IQCN, IQSEC2, IQUB, IRX1, ISLR, ITGA11, ITGB4, ITIH4, ITIH5, ITPKB, KAZALD1, KCNA6, KCNAB1, KCTD7, KERA, KIF18B, KIF1A, KIFC1, KIT, KLF13, KLF5, KLHL3, KLHL38, KLKB1, LACTB2, LAMA1, LDHB, LEPR, LGALS3, LGI1, LGR5, LHX8, LIF, LIMD1, LIPC, LMX1A, LOXL2, LPAR6, LPL, LRP4, LRRC3, LSMEM2, LTB4R, LTBP3, LTC4S, LTF, MAB21L1, MACF1, MAF, MAP3K9, MB, MBP, MDGA1, MEDAG, MEGF6, MFAP3L, MGST1, MLIP, MMP14, MMP2, MMP24, MNT, MOK, MOSPD1, MPC2, MPZ, MRC2, MSMO1, MTARC2, MTCL2, MUSTN1, MXRA5, MXRA8, MYBPC1, MYH1, MYH2, MYL11, MYL3, MYOT, MYPN, NALCN, NCKAP5L, NCMAP, NDNF, NDUFB5, NECAB3, NFIX, NGB, NGEF, NINJ2, NIPSNAP1, NKAIN1, NKX3-2, NLRP1, NNAT, NOS1, NOS2, NOS3, NOVA1, NPTXR, NR4A3, NRG2, NRN1, NRXN2, NT5E, NTM, NTSR2, OLFML2B, OSR1, OSR2, P2RX6, P3H3, PADI2, PAMR1, PAPLN, PARD3B, PAX1, PAX9, PCK2, PCOLCE, PDE1C, PDE4DIP, PERP, PGAM2, PHETA1, PHF19, PHYH, PIEZO2, PIK3R3, PITX2, PLAC9, PLCXD3, PLEKHF1, PLK3, PLPP1, POU2F3, POU6F2, PPIF, PPL, PPM1E, PPP1R3G, PRDM6, PRKAA2, PRR16, PRR36, PRR5, PRR5L, PRRG3, PRRX1, PRRX2, PRX, PRXL2A, PTK2B, PTPN5, PTX3, PXMP2, QPRT, QSOX1, RAB3IL1, RADIL, RAI2, RALGDS, RASAL1, RASGEF1B, RASL11B, RBM20, RETREG1, RGMA, RGS4, RGS6, RGS8, RHBDL2, RHOBTB2, RIMKLA, RNASE13, RNF128, ROR2, RPRM, RPS27, RSPH9, RXRA, RXRG, RYR1, S100A4, S100B, SAMM50, SAT1, SCG5, SCIN, SCN4A, SCUBE1, SEL1L3, SELE, SEMA5B, SERPINF2, SERPING1, SERTAD4, SESN2, SFRP4, SGCD, SH3GL3, SHOX2, SIM2, SIX2, SLAMF8, SLAMF9, SLC12A3, SLC22A23, SLC39A8, SLC4A11, SLC8A3, SLCO2A1, SLN, SMAD3, SMAD6, SMAGP, SMKR1, SMPDL3B, SMTNL2, SNAP25, SOWAHA, SOX12, SP5, SPSB1, SPSB4, SSC5D, STARD9, STC2, STEAP3, STEAP4, STON2, SVIP, SYNE2, SYNE3, TANC2, TBX15, TCF19, TCIM, TDRKH, TECTB, TENM2, TENT5A, TET3, TGFBI, TGFBR3, THBS3, THEM4, THRSP, THY1, TIAM1, TIMP4, TIRAP, TM4SF1, TM4SF18, TMC6, TMC8, TMEM119, TMEM200B, TMEM61, TMEM63C, TMEM88, TMPRSS13, TNFSF13B, TNFSF15, TNFSF8, TNNC2, TNRC18, TNRC6C, TNXB, TOX3, TPCN1, TPPP3, TRERF1, TROAP, TRPV4, TSACC, TSKU, TSPAN7, TSTD3P, TTC7A, TTK, TTN, TWIST2, TYR, UCHL3, UNC45B, UST, VAMP1, VASH1, VCAN, VEGFA, VEGFC, VIT, VOPP1, VSTM5, WDFY4, WDR31, WNT5A, WNT9A, WSCD2, XG, XIRP1, XK, XYLT1, YPEL4, ZDHHC23, ZFHX4, ZFP57, ZHX3, ZNF469, ZNF521, ZNF597, ZNF608, ZNF668, ZNF703, ZNF710
Column: 42003_2023_4523_MOESM3_ESM.xlsx-D10-Unnamed_126
Caption: Across all 250 adipose tissue samples, a total of **1**  Supplementary Data 1-45

Genes (229): ABHD11, ACACB, ACADVL, ACOX2, ACP7, ACSF2, ACSM1, ACSS3, ACTA1, ADAM18, ADAMTS16, ADGRG5, ADRB3, AHNAK, AHNAK2, AIF1, AIG1, AK6, APOO, ARAP2, ARHGAP4, ARID5B, ASIC2, ASS1, ATP5MC1, B4GALNT1, BAHCC1, BCL2A1, BIN2, BMP5, BMP6, BMPER, BNIP3, BOLA3, BSG, C1QTNF9, CAMK1, CCDC88B, CCL19, CCL22, CCR7, CD109, CD38, CD3E, CD7, CDKL1, CDS1, CELSR1, CERKL, CFD, CHGA, COL13A1, CPXM2, CRHR2, CRYM, CTH, CXCR3, CXCR4, CYTIP, DENND1C, DKK2, DKKL1, DLG2, DLK1, DMBT1, DNAH2, DRC1, EIF4EBP1, EMID1, EPHA4, ERICH4, FABP5, FAM180A, FBXO40, FHL2, FREM1, FRZB, GALNT15, GAS2L2, GATA3, GDE1, GIMAP1, GLIPR2, GOT1L1, GPAT3, GPC3, GPR132, GSC, HCLS1, HCRTR1, HCST, HK3, HMBS, HS3ST6, HTRA4, IFI30, IGF1R, IL18RAP, IL21R, IL2RG, IRAG2, IRF4, IRX5, ITGAX, ITPKB, KCNG2, KCP, KCTD8, KLHL21, KRT23, KRT32, LAT, LCK, LDHB, LEF1, LGMN, LRRC2, LRRN4, LTF, LY75, MAP3K8, MAP3K9, MCOLN2, MCOLN3, MET, MEX3B, MICOS10, MITF, MMP23B, MMP9, MYL11, MYLIP, MYO1G, MYOZ2, MZB1, NDUFAF5, NEB, NEURL1B, NGF, NNAT, NPPC, NRROS, NRXN1, NTF3, NTS, OSM, OTOGL, PACRG, PADI3, PARVG, PC, PCDH9, PDE10A, PDK3, PGAM2, PITX3, PLAC8, PPL, PPM1L, PPP1R16B, PRDM1, PTGDS, PVRIG, RAB3IP, RAD54L2, RASAL3, REN, RENBP, RGS20, RORC, SAMM50, SAT1, SDSL, SELENOP, SELP, SEPTIN1, SH2D4A, SHMT1, SIT1, SLA, SLAMF1, SLAMF7, SLAMF8, SLC11A1, SLC2A1, SLC37A1, SLC45A3, SLC6A2, SLC7A8, SLN, SLX9, SMAD1, SNRPG, SOCS3, SOX7, SPNS1, ST14, STAT4, SUSD3, SVEP1, TAC1, TBX5, TCEAL1, TCF21, TCIM, TF, THRB, TLN2, TMC6, TMC8, TMEM120A, TMEM132C, TMIGD3, TNNC2, TNNI2, TNNT1, TPSB2, TRAF3IP3, TREM2, TRH, TRIM10, TSKS, TTC36, UCP1, UCP2, UNC79, WT1, ZC3H6, ZFHX4
Column: 42003_2023_4523_MOESM3_ESM.xlsx-D10-Unnamed_132
Caption: Across all 250 adipose tissue samples, a total of **1**  Supplementary Data 1-45

Genes (217): ABCB5, ABRA, ACSM3, ACTA1, ACTN2, ADAMTS4, ADCY2, AGTR1, AKAP4, AKNAD1, ALDH1A3, ALX1, ALX3, AMT, ANGPTL5, ANKRD37, ANKRD55, ANO4, ARL14EPL, ASTN2, ATP1B1, ATP2A1, BARX1, BNIPL, BTG2, C7, CCDC154, CCDC184, CCL26, CD24, CELSR1, CHRDL2, CKM, CNMD, COL14A1, COL26A1, CRABP1, CRABP2, CRYBA1, CSRP3, CX3CL1, CXCL14, CXCL8, DGKI, DHRS7C, DMRT2, DNAH5, EDIL3, EEF1A2, EGR2, EGR3, EMX2, EN1, EPOR, ERICH2, EXOC3L2, EXOC3L4, F3, FAM180B, FAM81A, FGF16, FHOD3, FMO2, FOLR2, GALNT15, GATA4, GATA5, GATA6, GCK, GDNF, GLT8D2, GPR68, GREB1, HBEGF, HDAC11, HEPH, HHIP, HOXA10, HOXA11, HOXA13, HOXA2, HOXA3, HOXA4, HOXA6, HOXA7, HOXA9, HOXB5, HOXB6, HOXB7, HOXB8, HOXC10, HOXC11, HOXC6, HOXC8, HOXC9, HOXD1, HOXD10, HOXD3, HOXD8, HOXD9, HSD11B1, HSD17B12, HTR1D, IGF1, IGFBP4, IL1B, IL31RA, IRX1, IRX2, IRX5, ISL1, ITIH4, JPH4, KCNH2, KCNK17, KCNQ3, KLHL41, KRT9, LDB3, LGALS3, LHX8, LMOD2, LVRN, LYPD6, MAB21L1, MB, MEFV, MEST, MMP23B, MMP27, MT3, MYBPC1, MYH1, MYH2, MYL1, MYL11, MYL2, MYOM2, MYOT, MYRF, NETO1, NGEF, NKX2-3, NKX3-2, NOS3, NR4A2, NXPH2, OBSCN, OSM, PGAM2, PLCXD2, PLEKHN1, POPDC3, PPP1R36, PPP1R3G, PRKAG3, PROSER2, PRRX1, PTGER4, PTK7, PTPRT, RAB42, RASD1, RASGEF1A, RGS2, RPL3L, RSPO1, RTN4RL1, S100A1, S100A4, S100A5, SCN3A, SCN3B, SCRG1, SDK1, SELE, SFXN3, SHC2, SHOX2, SIK1, SIX4, SLC25A25, SLC38A4, SLIT2, SLN, SMTNL2, SNAI1, SOD3, SP5, SPINK5, SPON1, STAR, STARD9, SYNDIG1, TAFA5, TBX1, TBX18, TBX5, TGM2, TIAM2, TMEM151A, TMEM37, TMEM61, TMEM86B, TMOD2, TNNC2, TNNI1, TNNI2, TNNT2, TNNT3, TPRG1, TTN, TWIST1, UNC5C, UPK3B, WNT2, ZNF385D
Column: 42003_2023_4523_MOESM3_ESM.xlsx-D10-Unnamed_135
Caption: Across all 250 adipose tissue samples, a total of **1**  Supplementary Data 1-45

Genes (778): ABCA4, ABCB4, ABCC8, ABCG5, ABHD18, ABI3BP, ABRA, ACAA2, ACAT1, ACKR4, ACSS3, ACTA1, ACTN3, ADAMDEC1, ADAMTS14, ADAMTS7, ADAMTSL1, ADAMTSL4, ADCY2, ADGRD1, ADGRF5, ADGRG3, ADGRL4, ADRA1A, AEBP1, AGPAT4, AHNAK2, AHRR, ALDH1A1, ALDH3B1, ALDH6A1, ALDOC, ALOX5AP, ALPK2, ALX1, ALX3, AMN, ANGPTL5, ANK3, ANKEF1, ANKRD33, ANKRD55, ANKRD63, ANLN, ANO5, APIP, APOD, ARHGAP20, ARHGAP30, ARHGAP9, ARL14EPL, ARL4D, ARL6IP1, ARSJ, ART3, ASPM, ASZ1, ATF7IP2, ATP2A1, ATP8B4, AUH, AURKB, AXIN2, B3GNT2, B4GALNT3, BARX1, BARX2, BATF, BATF3, BCL2, BCR, BDKRB2, BEND6, BHLHA15, BIRC5, BMP7, BMPR1B, C1QA, C1QTNF1, C2, C5AR1, C6, C9orf72, CA8, CACNA1C, CACNG1, CALHM2, CALHM3, CAMK1D, CAMKK1, CAMKV, CAPG, CASQ2, CASTOR2, CAT, CCDC136, CCDC170, CCDC184, CCDC197, CCDC33, CCL14, CCL16, CCL19, CCL24, CCN3, CCN5, CCNE2, CD24, CD276, CD300E, CD300LB, CD8B, CDA, CDC20, CDC42EP5, CDCA2, CDCA3, CDCA5, CDCA7, CDCA8, CDH23, CDO1, CELSR1, CEND1, CENPA, CENPE, CENPF, CFAP206, CFAP251, CFP, CGNL1, CGREF1, CHI3L1, CHODL, CHPT1, CHRNA5, CIT, CKM, CLDN19, CLEC4A, CLEC4D, CLEC5A, CLGN, CLMP, CLSTN2, CNTNAP2, COCH, COL14A1, COL1A1, COL1A2, COL21A1, COL2A1, COL4A6, COL9A2, CORO1A, COXFA4L2, CPAMD8, CPED1, CPLX1, CPZ, CRABP1, CRABP2, CRIP1, CRLF1, CRYBB1, CRYM, CSF2RB, CSF3, CST3, CTLA4, CUEDC1, CXCL14, CYB561, CYP17A1, CYSLTR1, DACT2, DAPK1, DBX2, DDHD1, DDIT4L, DEF6, DENND1C, DEPDC1, DEPDC7, DES, DGKH, DGKI, DHDH, DHRS7, DHRS7C, DHRS9, DIAPH3, DIO2, DKK1, DLX5, DNAI2, DNAJC12, DOCK3, DOK3, DPYD, DPYS, DRC10, DRP2, DTNA, DUSP18, EDARADD, EEF1A2, EFS, EHHADH, ELAPOR2, ELFN2, EMILIN3, EMP3, EMX2, ENTPD2, EOMES, EPDR1, EPHA1, ERICH2, ETFDH, ETV4, EVA1A, EVC, F13A1, FABP3, FADS2, FAM124A, FAM174B, FAM180A, FAM180B, FAM185A, FAM216B, FAM89A, FAR2, FBN2, FBXO24, FGF11, FGF22, FGF23, FGF5, FGF7, FGL1, FGL2, FIGNL2, FKBP10, FLACC1, FLNC, FLT1, FMN1, FMOD, FN1, FNBP1L, FNDC1, FOXF1, FOXO6, FOXP2, FRK, FRMPD1, FRRS1L, FZD10, GABRA1, GAL, GALNT15, GALNT5, GALNTL5, GATA1, GDF10, GDF6, GDPD5, GFAP, GGT6, GIPR, GJB1, GLI1, GLIPR2, GLRB, GLT8D2, GMFG, GNAI1, GNAZ, GPAM, GPAT3, GPM6B, GPR35, GPRC5A, GREM1, GRIA1, GRIN2B, GRIN2C, GSTO2, GZMK, HAND2, HCAR1, HCN1, HCN4, HEPACAM, HGF, HMCN1, HOMER3, HOPX, HOXA11, HOXA13, HOXA5, HOXA6, HOXA7, HOXB6, HOXB8, HOXC8, HOXD1, HPCA, HPCAL4, HPGD, HRCT1, HRH1, HS3ST1, HS6ST2, HSD17B14, HSD17B4, HSD3B7, HSPB7, IFI30, IFT52, IGFBP2, IGFBP6, IGSF9, IKBKE, IL13RA2, IL17RB, IL1A, IL1RAPL2, IL24, IL25, IL31RA, IL34, IL7, IRX2, IRX5, IRX6, ISL2, ISM1, JAKMIP2, JAML, JPH1, JSRP1, KANK2, KAZALD1, KBTBD11, KCNA4, KCNA6, KCNAB2, KCND3, KCNE4, KCNIP2, KCNJ14, KCNN4, KCNS2, KCTD8, KERA, KIF14, KIF19, KIF1A, KIF2C, KIFC1, KLF5, KLHL3, KLHL41, KRT24, KRT80, LAD1, LAMA2, LANCL3, LAT, LDB3, LDHA, LDLRAD3, LGALS3, LGR5, LHFPL6, LIF, LIMD2, LIPC, LIPG, LMO1, LMOD2, LMX1A, LNX1, LOX, LPAR4, LRP8, LRRC36, LRRC4C, LSMEM1, LSMEM2, LTC4S, LY6E, LYPD6, LYVE1, MAB21L1, MAFB, MAG, MAGEL2, MAP3K8, MAPT, MB, MBNL3, MBOAT1, MBOAT2, MBP, MCCC2, MCUB, ME3, MEDAG, MET, METRNL, METTL21C, MFAP5, MFSD6L, MGAT3, MGST1, MISP3, MLIP, MMP24, MMUT, MPZ, MRAP2, MRGPRF, MSX2, MTMR7, MUC20, MXD3, MXRA7, MYBPC2, MYCN, MYH1, MYH2, MYL1, MYL11, MYL2, MYL3, MYLK2, MYO10, MYOM2, MYOT, MYPN, MZB1, NALCN, NALF2, NANOS3, NCAPG, NCF4, NCMAP, NDNF, NECTIN1, NEIL3, NEK2, NFATC2, NGB, NGEF, NGFR, NIPAL2, NKAIN1, NKAIN2, NKX3-2, NMRK2, NOL3, NPDC1, NPTXR, NRN1, NRTN, NRXN1, NRXN2, NSG1, NT5C, NT5E, NTM, NTS, NUCB2, NUP62CL, NXPH1, NXPH3, OBSCN, OLFML2B, OSCAR, OSR1, OSR2, OTOGL, P2RX5, P2RY8, P4HA1, PACSIN1, PAPPA2, PAQR7, PARD6G, PAX1, PCDH20, PCDH9, PCLAF, PCOLCE2, PCSK1N, PCYOX1, PDE1A, PDGFRL, PDLIM2, PDLIM3, PDLIM4, PDXK, PDZK1IP1, PERP, PEX11A, PFKP, PHF19, PHLDA2, PHOX2A, PHYH, PIEZO2, PIK3R5, PITX1, PITX2, PKM, PKMYT1, PLAC9, PLAG1, PLAUR, PLCD3, PLD4, PLEKHA4, PLIN5, PLOD2, PM20D2, PMEPA1, PMP22, POU2AF1, POU2F2, PPL, PPP1R16B, PPP2R2B, PRF1, PRKCZ, PRKG2, PROCR, PROX1, PRR16, PRR5, PRR7, PRRX1, PRRX2, PRSS23, PRX, PSTPIP1, PTAFR, PTGDR2, PTGES, PTGFR, PTGFRN, PTGIS, PTN, PTPRCAP, PTPRO, PVRIG, PYGM, RAB25, RAB32, RAB3IL1, RAB7B, RADIL, RAI2, RAMP1, RAPGEF4, RAPSN, RASGEF1A, RASGEF1B, RASGRP4, RASL11A, RASSF5, RBFOX1, RCC1, REC114, RGS14, RGS22, RGS4, RGS5, RGS6, RGS8, RHOBTB3, RHOD, RHOU, RNF182, ROBO3, ROR1, ROR2, RPL3L, RRM2, RSPH1, RTN4R, S100A1, S100A14, S100A2, S100A4, S100A5, SALL2, SAMD13, SAMD14, SAMD15, SBSPON, SCG2, SCG5, SCIN, SCN1B, SCN3B, SDS, SEL1L3, SELE, SELENBP1, SEMA3B, SEMA3D, SEPTIN5, SERP2, SERPINB5, SERPINF2, SFRP1, SFRP2, SFRP4, SFXN3, SGCA, SGCG, SGMS2, SH2D1A, SH3GL3, SHCBP1L, SHISA8, SHMT1, SHOX2, SHROOM1, SIM1, SIX1, SIX2, SLC16A3, SLC1A7, SLC22A15, SLC22A16, SLC25A33, SLC25A48, SLC2A6, SLC35E4, SLC39A8, SLC41A2, SLC46A2, SLC4A11, SLC4A8, SLC5A3, SLC6A1, SLC7A4, SLCO4A1, SLITRK1, SLITRK6, SLN, SMKR1, SMPD3, SMPDL3B, SMPX, SNAP25, SNX20, SNX24, SOCS2, SOCS3, SOWAHA, SOX5, SOX6, SP5, SPATA9, SPC24, SPINK5, SPOCK1, SPON2, SPSB4, SRPX2, ST6GALNAC5, STAC2, STAMBPL1, STAT4, STC1, STC2, STEAP1, STEAP4, STK32B, STRA6, SVIP, SVOPL, SYNPO2L, SYT12, TACSTD2, TBC1D10C, TBX1, TBX15, TBXAS1, TCAIM, TCAP, TDRKH, TENM2, TENT5A, TESC, TEX30, TEX9, TFAP2A, TGFBI, THBS3, TIAM2, TIMP1, TIPE3, TMEFF2, TMEM120B, TMEM171, TMEM176A, TMEM179, TMEM200C, TMEM61, TMEM63C, TMOD1, TMPRSS13, TNF, TNFAIP6, TNFRSF18, TNFSF13B, TNFSF15, TNFSF4, TNNC1, TNNC2, TNNI1, TNNI2, TNNT1, TNNT2, TNNT3, TOM1L1, TOP2A, TOX, TOX2, TOX3, TP73, TPBG, TPPP, TPST1, TRDN, TRIM29, TRIM54, TRIM72, TROAP, TSACC, TTC21A, TTC7A, TTLL1, TTN, TYROBP, UBE2C, UBE2QL1, UCHL1, UGT8, UNC119, USP35, VAMP1, VASH1, VGLL2, VIT, VNN2, VOPP1, VSIG2, VSTM5, VWCE, WNT11, WNT4, WSCD2, XIRP2, YPEL4, ZBED3, ZC3H12D, ZDHHC13, ZDHHC2, ZNF469, ZNF521
Column: 42003_2023_4523_MOESM3_ESM.xlsx-D10-Unnamed_141
Caption: Across all 250 adipose tissue samples, a total of **1**  Supplementary Data 1-45

Paper: PMC9908986 (part 11 of 13)
